Source: Rummagene, which extracts columns of genes from supplementary tables. Genes are given as human symbols even where the study used another organism, and not in the table's order.

Genes (5): CCL2, CCL7, GRN, IL1B, IL6
Column: ECAM2018-5738101.nxml--Gene

Paper: PMC5884281
